Paper: PMC3091321
Source: Rummagene, which extracts columns of genes from supplementary tables. Genes are given as human symbols even where the study used another organism, and not in the table's order.

Column: gb-2009-10-11-r127.nxml--Abbreviation
Caption: prototypical signatures of sepsis established in both training and test sets. Samples clustering in R**5**  The 37 classifiers discriminated sepsis caused by B. pseudomallei from those by other organismsFAM26FMYOFLAP3HLA-DMAWARSRARRES3HLA-DMBPSME2C19orf12HLA-DRACD74IQWD1*APOL3DUSP3SEPT4CFHHLA-DPA1AIF1OLR1*ASPHD2LGALS3BPPSMB2TMSB10STX11ZAKPSMB8MSRB2HLA-DRB3ELMO2SSBUBE2L3C16orf75 (MGC24665)AGPAT9 (HMFN0839)*MTHFD2PSMA5ZNF281*ROBLD3 (MAPBPIP)
Genes (31): UBE2L3 HLA-DRB3 WARS1 PLAAT4 CALHM6 TMSB10 C19orf12 LAP3 APOL3 PSMB2 SEPTIN4 PSME2 HLA-DRA CD74 MTHFD2 CFH MSRB2 HLA-DPA1 STX11 MYOF DUSP3 SSB PSMA5 MAP3K20 PSMB8 AIF1 HLA-DMA ASPHD2 LGALS3BP ELMO2 HLA-DMB
